Paper: PMC6584350
Gene lists read by software from the paper's tables and supplementary files (Rummagene). Names were converted to human gene symbols, whatever the organism studied; row order is not kept.

Column: jcav10p2407.nxml--Target_of_miRNA
Caption: and regulate miRNA's activity as ceRNA, which is an important lncRNA action mode in CCA**2**  LncRNAs act as ceRNAsβ-cateninWNT1IL-6CXCR4Sirt3MYCNEZH2EMT
Genes (5): CXCR4, EZH2, IL6, MYCN, WNT1
